Source: Rummagene, which extracts columns of genes from supplementary tables. Genes are given as human symbols even where the study used another organism, and not in the table's order.

Genes (7): ABCB4, CYP1A1, CYP1A2, CYP2E1, CYP3A4, GAPDH, UGT1A1
Column: cells-13-00900.nxml-Table_1-Gene_Symbol

Paper: PMC11172061
